Gene lists read by software from the paper's tables and supplementary files (Rummagene). Names were converted to human gene symbols, whatever the organism studied; row order is not kept.

Genes (491): AAK1, AATF, ABCF1, ABI1, ABLIM1, ABRAXAS1, ABRAXAS2, ACAP2, ACIN1, ACSS2, ADD1, ADD3, AGAP2, AGFG1, AHNAK, AKAP11, ALDOA, AMPD2, ANKRD13D, AP3B1, APBB1IP, API5, ARAF, ARGLU1, ARHGAP1, ARHGAP12, ARHGAP15, ARHGAP17, ARHGAP25, ARHGAP30, ARHGAP4, ARHGAP45, ARHGAP9, ARHGEF18, ARHGEF6, ARID4B, ARL6IP4, ARPP19, ARRB1, ATF7IP, ATRX, BAZ1B, BCL11B, BCL7C, BCL9L, BCLAF1, BIN1, BIN2, BLOC1S3, BRD2, BRD4, BRPF1, BYSL, C11orf58, C1orf35, C1orf52, C2CD5, C9orf78, CAMK4, CANX, CAP1, CARD11, CAST, CBL, CBX3, CCAR1, CCAR2, CCM2, CD2AP, CD44, CD5, CDK11B, CDK12, CDK7, CDKN1B, CEBPZ, CEP170, CEP43, CHAMP1, CHD3, CHD4, CHERP, CLASP2, CLINT1, CLNS1A, COPB2, CPNE3, CPSF2, CRIP2, CRTC3, CTDP1, CTPS1, CTR9, CXCR4, CYTIP, DBNL, DCK, DCP1A, DCP2, DDX46, DEF6, DEK, DENND4C, DHX16, DKC1, DNAJC2, DNAJC5, DOCK10, DOCK2, DOCK8, DTX3L, EAPP, EDC4, EEF1B2, EEF1D, EEF2, EIF3C, EIF3G, EIF4ENIF1, EIF5, EIF5B, ELF1, EML3, EML4, EPB41, EPPK1, EPRS1, EPS15L1, ERBIN, ERCC5, ETS1, ETV6, EVI2B, EVL, EXOSC9, FAM169A, FAM76B, FGD3, FIP1L1, FKBP15, FKBP5, FLNA, FMNL1, FNBP1, FNBP4, FOXK1, FYB1, G3BP1, GAPDH, GATAD2B, GCFC2, GFPT1, GIT1, GIT2, GLCCI1, GMIP, GP1BA, GP1BB, GPALPP1, GPRIN3, GPSM3, GRAP2, GSK3B, GTF2F1, GTF3C4, GTPBP1, H1-10, H4C9, HABP4, HCLS1, HDAC1, HDAC2, HDGF, HIRIP3, HLA-A, HMGA1, HNRNPA3, HNRNPC, HNRNPD, HNRNPDL, HNRNPH1, HNRNPK, HNRNPU, HNRNPUL2, HP1BP3, HSP90AA1, HTATSF1, HUWE1, IFI16, IGF2R, IL16, INPP5D, IPCEF1, IRF2BP2, ITSN2, JPT1, KDM2A, KHSRP, KIAA1143, KLC4, KLHDC4, KPNA3, KRI1, LARP1, LAT, LCP1, LEO1, LPXN, LRCH4, LRWD1, LSM14A, LSP1, LUC7L2, MAP2K2, MAP3K2, MAP3K5, MATR3, MBP, MCM3, MDC1, MEAF6, MECP2, MEPCE, METTL3, MFAP1, MINK1, MPHOSPH10, MPHOSPH8, MRE11, MRGBP, MTDH, MTFR1L, MTRES1, MYH9, MYL12A, MYO18A, NAGK, NAP1L4, NDRG1, NDRG2, NELFE, NFATC2, NFYA, NHERF1, NIBAN1, NIPBL, NKAP, NMT2, NOC2L, NOLC1, NOP56, NOP58, NPM1, NSFL1C, NSUN2, NUCKS1, NUCLEOLIN, NUMA1, NUP98, OGFR, OSBP, OSBPL3, OSTF1, OTUD4, OXSR1, PABIR1, PABIR2, PAGR1, PAK2, PARN, PAXBP1, PCBP1, PCNP, PCYT1A, PDCD4, PDHA1, PDLIM2, PDS5B, PEA15, PEBP1, PELP1, PGK1, PGM1, PGM2, PGRMC1, PGRMC2, PHF11, PHF2, PHRF1, PKN1, PLEC, PML, PNKP, PNN, PPA2, PPIG, PPP1R11, PPP1R12A, PPP1R12C, PPP1R18, PPP1R2, PPP4R3A, PPP6R3, PRCC, PRKACA, PRKAR1A, PRKAR1B, PRKAR2A, PRKCA, PRKCD, PRKCH, PRKCQ, PRKRA, PRP4K, PRPF31, PRPF38A, PRPF38B, PSD4, PSIP1, PSMD1, PSMD2, PTGES3, PTPN7, PTPRC, PUM2, PXN, PYGO2, RABEP1, RABL6, RALBP1, RALY, RANBP2, RANBP3, RAP1GAP2, RASAL3, RASGRP1, RASGRP2, RBM10, RBM14, RBM15, RBM25, RBM33, RBM39, RBM5, RBM6, RCAN3, RCOR1, RCSD1, REPS1, RERE, RETREG3, RGS14, RGS19, RIC8A, RIOK1, RIPOR2, RNF113A, RNF20, RNPS1, RPLP0, RPRD1B, RPRD2, RPS6KA5, RSF1, RSL1D1, RSRC2, RYBP, SAFB, SAMHD1, SASH3, SCAF1, SCAF8, SEC31A, SENP7, SEPTIN1, SEPTIN9, SF1, SF3A1, SF3B1, SF3B2, SFSWAP, SH3BP1, SH3KBP1, SIK3, SIN3A, SIT1, SKIC2, SLC4A1AP, SLU7, SMARCC2, SMN1, SON, SORBS3, SP100, SPN, SPTAN1, SPTBN1, SQSTM1, SRF, SRPK1, SRRM1, SRRM2, SRRT, SRSF1, SRSF11, SRSF2, SRSF4, SRSF6, SRSF8, SRSF9, SSB, SSRP1, ST13, STAT4, STK10, STK38, STK39, STK4, STRIP1, STRN, SUB1, SUDS3, SUPT5H, SUPT6H, SURF2, SYMPK, SYNRG, SZRD1, TAF12, TAF9, TALDO1, TASOR, TBC1D10B, TBC1D15, TBC1D2B, TCEA1, TCEAL3, TCOF1, TERF2IP, TESPA1, TFIP11, THRAP3, THUMPD1, TIAM1, TJAP1, TMOD3, TMPO, TNIK, TOP2B, TOR1AIP1, TP53BP1, TPD52L2, TPI1, TRA2B, TRAFD1, TSC22D4, U2AF2, UBL7, UFD1, USP10, USP24, USP7, USP8, UTP18, UTP3, VCPIP1, VIM, WAPL, WASHC2C, WBP11, WDR44, WDR55, WDR70, WDR75, WNK1, WRAP53, WTAP, XPC, XPO6, XRCC1, YJU2, YWHAZ, ZC3H14, ZC3H18, ZC3H4, ZC3HAV1, ZFYVE19, ZMYND8, ZNF830, ZRANB2, ZYX
Column: Table_1.XLSX-Normalized_values-Unnamed_2
Caption: Click here for additional data file

Paper: PMC5622166
